Gene lists read by software from the paper's tables and supplementary files (Rummagene). Names were converted to human gene symbols, whatever the organism studied; row order is not kept.

Genes (879): CNKSR2 PPP1R3F DCX GAGE12E UBL4A KDR PNMA3 GYG2 CDKL5 LAS1L UBE2NL BEX1 GPR82 RTL8B XAGE1B RIBC1 NALF2 PGRMC1 DUSP21 ZMYM3 MOSPD1 GLA MXRA5 HSD17B10 KDM5C GAGE12C PDZD11 GEMIN8 ACOT9 CSAG1 ARHGAP36 ATP11C CT47A11 ABCB7 BEX2 MCF2 EBP IL1RAPL1 PLXNA3 ZMAT1 ZFX H2AP NOX1 GPR173 PPP2R3B CLIC2 FAM156A MTM1 NHSL2 GAGE8 LPAR4 MAGEA10 GAGE12J SMARCA1 PABPC5 GAGE12H PRPS2 HS6ST2 TIMP1 PRDX4 NUDT11 YIPF6 ZC3H12B TASL ZBTB33 BTNL3 BCOR CT47A9 FAM47B NLGN4X P2RY4 ATP1B4 RAB40AL ZNF280A RBMXL3 RPL10 FANCB GAGE12B H4C7 IDS H2BW1 GAGE12F HAUS7 MED12 XAGE2 TCEANC MAP3K15 B4GALNT2 FAM199X FAM3A GLRA2 PHF6 ARX MOSPD2 CMC4 LAGE3 DMRTC1 SOWAHD SYTL5 H2AC12 GABRE H4C5 H2BC9 TENT5D SPACA5B H2BC12 EMD NRK G6PD FUNDC2 CLDN2 LDOC1 IQSEC2 SAGE1 RBBP7 ATP6AP2 RPS6KA6 ATP6AP1 ZDHHC9 MAGEB1 GGTLC2 CT45A2 GPR101 CLCN5 PHKA2 JAK1 RAB39B GLOD5 VCX RAB9B TCEAL3 STEEP1 CDK16 ARSL MCTS1 ELF4 GAGE2D TMSB15A CT47A10 IL1RAPL2 GRIPAP1 TFRC ZRSR2 CT47A4 BRWD3 PRAME RHOXF1 ZIC3 ZNF280B SRPX ELP4 H1-4 SPIN4 EFHC2 CSAG2 CT45A5 SPANXN3 INTS6L TEX28 MAGT1 SPIN2A SATL1 H1-3 FATE1 RAB40A UBE2A MTMR8 TAB3 F8A3 USP9X TGIF2LX IL3RA H2AB1 EXT1 GTPBP6 CENPI MAGEA3 PAGE2 PUDP H4C9 MORF4L2 PRRG1 TRIM38 OTC GPR174 F8A1 RBM41 MAOA CRIPTO3 NDP NEXMIF CD99L2 APOOL KDM6A ZNF711 TBX22 DKC1 AGTR2 GAGE4 CT47A3 SLC9A6 SLC6A14 EDA BTK SRPK3 KCNE5 TNMD MAGEB6 GPR34 SSX7 H4C4 ASMTL MAGEB3 SAT1 CCDC120 PIR OCRL OTUD6A WDR13 VSIG1 RRP12 RPH3AL SYAP1 PSMD10 TENM1 SSX4B TCEAL1 ALG13 H3C3 PIN4 FYB1 IL9R STK26 VBP1 H2AC8 GAGE10 S100G CCNQ H2BC3 GLUD2 LRCH2 OPN1MW GAGE2A AMOT PHKA1 ZNF185 GRIA3 RPS4X FAM133A TLR8 FOXR2 WDR45 AMELX GPR50 MAGED1 DMRTC1B CDK6 CTAG1B MAMLD1 SLC25A5 MAGED4B KLHL13 GPC4 GABRA3 ARHGAP6 IGLL5 BEX4 MSN UTP14A OPN1MW2 TP53TG3B AP1S2 TRAPPC2 H4C1 MAGEC3 H2AC4 ARHGEF9 TRO SLC6A8 CHRDL1 POU3F4 TMEM187 CT47A7 HSFX2 MID1 ENOX2 BRCC3 ARMCX1 FGD1 VEGFD BEX3 SPANXD STAG2 FLNA XG ATP6V1G3 TMEM47 XAGE5 RGN IGSF1 ZNF182 H2AC6 OR13H1 RBM10 FTHL17 FGF16 ZXDB ATP2B3 EOLA2 SH3BGRL PABIR3 RAB41 NYX AQP4 UXT BCLAF3 FTSJ1 MPP1 TBC1D25 AIFM1 VCX2 CETN2 USP51 ASMT NTHL1 CXCR3 DCAF12L1 MAGEH1 NONO NXF2B PCDH19 BEX5 GNL3L L1CAM ARMCX6 PORCN MYCN POF1B CLCN4 H1-2 PBDC1 ASB12 NDUFB11 ASB9 SCML1 MAGEA2B BCAP31 SCML2 ACTRT1 BRS3 PNCK BACH2 TCEAL6 HUWE1 GK AVPR2 PCDH11X TMLHE ARL13A TCEAL2 AKAP17A CSAG3 ARMCX5 VGLL1 FOXO4 FAM9B KCND1 RRAGB NUDT10 SLC10A3 H3C1 BGN CXorf58 PLS3 XIAP CT47B1 H3C7 SSX1 ANOS1 CCDC6 TSPYL2 EGFL6 USP11 ARHGAP4 ACSL4 GPRASP1 ADGRG4 CCDC22 ARMCX4 SH3KBP1 TRPC5 DIAPH2 CT47A1 SLC25A53 GJB1 COX7B IDH3G RTL5 WAS TEX13B SPACA5 MRGPRX1 DLG3 IGBP1 RIPPLY1 H3C6 DDX53 CXorf51A H2AB2 LANCL3 CNGA2 ARSF GPR119 H3C8 ZNF157 ZNF41 SASH3 SNX12 ATP7A PIM2 H4C8 SLC9A7 P2RY10 KLHL4 HDX MAGED2 CD99 CCNB3 PWWP3B SOX3 HCFC1 RPA4 GAGE2B CT47A6 TCEAL9 PRPS1 MAGEB16 ZNF630 SH2D1A GALNT2 ATRX H2BW2 SHOX GDI1 IL13RA2 HMGB3 RPGR CUL4B TMEM185A CYBB ZNF280C AKAP4 PPP1R2C ZNF674 GATA1 COL4A5 FUNDC1 H2AB3 PLP1 PNMA6A ERAS NLGN3 DCAF8L2 RPL36A TXLNG SSX2B TARP JADE3 KLHL34 PCSK1N HEPH SATB1 CT55 PRICKLE3 ZFP92 RP2 MAGEA12 SPANXC HMGN5 H4C6 GDPD2 RBM3 SYP PNPLA4 SERTM2 USP27X TMEM164 DGKK PABIR2 PAGE2B ZBED1 MAP7D2 MBNL3 OGT WNK3 CTAG2 CEP290 ZXDA HNRNPH2 F8 BCORL1 NXF3 TSPAN6 GAGE2E TAF9B VCX3A TFE3 SLC35A2 MBP GABRQ NXT2 ARSH HDAC6 IKBKG FAM9A KRABD4 PFKFB1 EOLA1 SLC25A43 MAGEB18 SPANXN2 AKAP14 PAK3 SERPINA7 SSX2 CCDC160 MAGEB10 NAA10 HTR2C MAGEA1 OPHN1 PDZD4 RADX DUSP9 DDX3X IL2RG APLN BMP15 MAGEE2 STS ARR3 CSF2RA TAF7L NXF2 CAPN6 H2BC11 ZNF81 PLAC1 ZNF75D NR0B1 CXorf49B GPM6B GPRASP3 WDR44 H2AC7 CYLC1 H4C3 TCEAL8 ASB11 MSL3 KLF8 SLC7A3 MAGEC2 XPNPEP2 ZEB2 IRAK1 RAI2 PNMA5 PASD1 TEX13A TLR7 TGFBR2 C1GALT1C1 RTL8C RAB9A TREX2 NAP1L2 FOXP3 SMPX NKAP EIF1AX TCEAL4 RHOXF2 UBA1 GPKOW TMSB15B DNAAF6 GAGE12G PAGE4 SPIN2B SPANXA1 MBTPS2 TIMM17B VCF2 KIAA1210 CXorf65 FGF13 SPRY3 MTCP1 PLP2 SLC25A14 DUSP22 FAM47C SPANXA2 TP53TG3 PHF8 H2BC5 RBMX VMA21 CTPS2 PRR32 COL4A6 CRLF2 THOC2 PPP4R3C MAGEB2 TIMM8A RBMX2 AWAT1 CXorf66 FHL1 BEND2 ABHD4 CPXCR1 SLC25A6 DAD1 PDK3 CENPVL1 CYSLTR1 CA5B RTL9 PTPRC KLHL15 XKRX GPR143 SRPX2 AMMECR1 CLTRN TKTL1 AMER1 RAB33A ARSD RS1 TMEM35A VSIG4 GAGE6 SPANXN4 TSR2 CTAG1A XAGE1A MAGIX CBLL2 MMGT1 PABPC1L2A TMEM255A MORC4 RUNX1 RNF128 RTL3 FAM47A HSFX1 MAGEB4 TMSB4X ZCCHC18 MAGED4 MAGEE1 SERPINE1 CACNA1F BTNL8 MTMR1 MAGEA9 TBL1X ZCCHC12 STARD8 CT47A8 SMS SPANXN5 PHEX LMF1 TEX11 DNASE1L1 CT47A2 TRMT2B SSX3 LUZP4 SLC38A5 AWAT2 DRP2 GAGE13 ATG4A ESX1 POLA1 PRAF2 GAB3 SSX4 OR4A5 CXorf38 CASK ARMCX3 FRMD7 CT45A6 PAGE3 ABCD1 PGK1 DYNLT3 NHERF2 DLC1 SPIN3 CHIC1 SHROOM4 ZCCHC13 ITIH6 GPRASP2 SPANXN1 SLITRK2 TBC1D8B BMX FMR1NB HPRT1 ARAF LAMP2 ELK1 TCEAL7 HTATSF1 USP26 H3C2 F9 ARMCX2 CHST7 AR SSR4 ERCC6L ZC4H2 MED14 F8A2 TCEAL5 LONRF3 SLC16A2 PIGA DHRSX IRS4 FMR1 GCNA FAM120C GAGE5 MAGEA11 AFF2 GSPT2 SEPTIN6 OFD1 EIF2S3 H1-1 FAAH2 SYTL4 NSDHL NKRF PDHA1 HFE OTUD5 H1-6 GAGE7 RNF113A CT47A5 SUPT20HL2 CHST9 SSX5 APEX2 ALAS2 PJA1 CDX4 PRKX NUP62CL H4C2 MAGEC1 P2RY8 ARHGEF6 ITGB1BP2 GAGE12D SHROOM2 UPRT PAGE1 SMC1A PCYT1B TMEM135 RTL8A RPS6KA3 DMD RHOXF2B MAP7D3 DCAF8L1 CFP MAGEA6 PQBP1 ZNF275 FRMPD4 VAMP7 PAGE5 OPN1LW CSTF2 CBLB H3C4 RPL39 MID2 DCAF12L2 MID1IP1 CFAP47 MAGEA8 MAGEA4 GUCY2F MAGEA2 ACE2 CHM FAM156B DGAT2L6 XK PTCHD1 TSC22D3 ZDHHC15 RTL4 MAOB RLIM REPS2 TMEM31 EDA2R PLXNB3 PGAM4 ATXN3L HCCS GPC3 EFNB1 GAGE2C DACH2 MAGEA9B PLCXD1 DIPK2B CXorf49 APOO FAM9C WWC3 PABPC1L2B TSPAN7 DOCK11 ZNF449 CITED1 TAF1 VCX3B YY2 FAM50A SPANXB1 TFDP3 MECP2 GAGE1 CT83 UPF3B RENBP HDAC8 PPEF1 UBQLN2 LHFPL1 RAP2C SYN1 CD40LG NAP1L3 GAGE12I ITM2A KCTD1 KIF4A CT45A3 H2AC11 SUV39H1 SLITRK4 PRRG3 NHS CT45A1 IL13RA1 GRPR ADGRG2 NDUFA1 XAGE3
Column: 13039_2020_515_MOESM1_ESM.xlsx-ST1-Supplementary_Table_1_Genes_implicated_in_the_region_loss_or_gain
Caption: refined list of autosomal genes (shared genes between mother and proband excluded) (Additional file **1**)  Additional file 1. ST1 (sheet 1): Supplementary Table 1: Genes implicated in the region loss or gain; ST2 (sheet 2): Supplementary Table 2: Human Diseases associated with 87 (out of 89) autosomal genes found exclusively in the proband, and ST3 (sheet 3): Supplementary Table 3: Clinical findings of Turner Syndrome patients’ carriers of balanced translocations including our case

Genes (46): CHIA STAB2 AARS2 PRAME CHST9 B4GALNT2 ZAR1 PAK6 GGTLC2 HEATR4 RPH3AL AQP4 FANCA OGDHL CT45A6 OR2T11 CT45A5 OR2G6 OR2T10 DRC5 TFRC TENT5D RUNX1 C10orf53 CEP290 ZNF280B KDR PCDH9 IGLL5 LMF1 LEMD3 KCTD1 ACSL4 ZNF280A OR2T34 GPC3 DUSP22 MSH2 MYO1D SLC10A4 ACOT1 COL11A1 DYTN OR2T29 NBPF4 SYK
Column: 13039_2020_515_MOESM1_ESM.xlsx-ST1-Unnamed_2

Genes (858): TAF9B RAB40AL TCEAL9 VCX3A USP9X ZNF630 CYSLTR1 TMSB15B PCDH11X CDKL5 ZFP92 KIF4A ZBTB33 FAM9B MAOA PHKA1 PDZD4 RTL3 STAG2 IGBP1 ELP4 PNMA6A IRS4 IRAK1 CT55 PRICKLE3 TCEAL1 PHKA2 OTUD6A APEX2 PLS3 MAGEA2B KLF8 PABPC1L2A ERAS FRMPD4 DGKK OPN1MW PHEX STARD8 CFP PJA1 SSX1 TSPYL2 MMGT1 ZNF81 SLC35A2 MTMR8 XKRX CTAG1B HCFC1 APOOL CT47A2 PNCK GABRE VMA21 GLA MAGEA1 CHM GABRA3 AMMECR1 TGIF2LX GAGE10 SRPX2 GPR143 TSR2 RAB33A USP51 MRGPRX1 TP53TG3B TREX2 GAGE5 ATP6AP1 TEX13A OTUD5 GPC4 MTMR1 CHRDL1 PIN4 TMEM135 H4C3 ZCCHC12 MAGEH1 GCNA CRIPTO3 RBMX2 ARSH FAM199X MAGEB4 H1-4 CT47A3 ATP2B3 TBL1X TARP KLHL34 XAGE2 GAGE2E GAGE2B KCND1 PCYT1B SYN1 ERCC6L TXLNG VSIG1 REPS2 CT47A8 BEX3 CBLB CYBB SUV39H1 PRRG3 ZNF275 PTPRC TMEM47 H3C6 CASK CA5B CCDC6 SLITRK2 SAT1 RTL8C SEPTIN6 RHOXF2 IL2RG STS RPA4 XK GK PNMA3 ZIC3 PABPC5 GALNT2 MAMLD1 PLAC1 PAK3 ARSF NKAP CT47A1 BRS3 GPR173 PAGE1 H4C1 BRWD3 EFNB1 GPR119 CCDC120 ADGRG2 IL1RAPL1 GAGE1 CTPS2 BEX1 SYTL5 XIAP VEGFD TIMM8A CFAP47 PLXNA3 PGK1 SH3KBP1 TIMM17B GAGE12G CYLC1 CT47A7 HUWE1 PASD1 GAB3 ATP6V1G3 EIF2S3 CXorf49 TRO ZRSR2 ZXDB TP53TG3 H2AC12 BEX4 SPANXA1 PPP1R3F SPIN4 DDX53 MAGED4 CT47B1 SPANXD H3C7 KLHL13 LHFPL1 ATXN3L HDAC8 DNAAF6 MPP1 TMEM185A RTL9 GAGE12B ALAS2 HSFX1 LPAR4 POLA1 IL13RA2 TKTL1 TCEANC RTL8A ATP7A ZNF674 SSX3 H2AP DMD UPF3B CENPI SYAP1 H4C2 MAGEB10 CT47A10 TASL CXCR3 PIR HAUS7 H2BW1 SPANXN2 H3C3 SLC25A53 PQBP1 CCDC160 RBBP7 OPN1LW KDM5C RIPPLY1 SHOX HTATSF1 SPIN2B MAGED1 FMR1 ITIH6 GAGE12J DNASE1L1 RPS6KA6 GPRASP2 NXF2B GPR101 CUL4B RHOXF2B CDX4 ZCCHC13 ARMCX6 PLCXD1 ASMT RAI2 FGF13 H4C8 EXT1 GAGE4 HEPH NHS CSF2RA SSX2 PNPLA4 TMEM35A MAGEA10 MOSPD1 BACH2 MAGEC2 OFD1 GLUD2 SLC9A6 TBX22 TENM1 SOWAHD MAGEB1 ZNF449 RAP2C ZC3H12B LUZP4 TEX13B H4C4 SRPX RPS4X HNRNPH2 DACH2 MAP7D2 CT47A11 CLTRN SPANXN1 SMPX TCEAL5 SERPINA7 FAAH2 GPR50 PPP2R3B AMER1 LANCL3 WDR13 BTNL8 RHOXF1 H3C4 ZBED1 ARHGAP6 CSTF2 MCF2 EFHC2 SSX4B MAGEE2 AP1S2 ITM2A G6PD GRIPAP1 PIGA H2BC5 PRDX4 CDK16 SSX7 H2AC7 MAGEA9B PRR32 BTK H2BC3 RPL39 RPS6KA3 WAS NXT2 TMLHE CNGA2 CT45A2 GAGE12E SMARCA1 CCDC22 F8A1 VAMP7 XAGE5 WDR45 SLC16A2 BRCC3 FLNA VGLL1 H1-1 XPNPEP2 HMGN5 FYB1 MORC4 AIFM1 SLC25A43 LAS1L H2BC12 RPGR HMGB3 RTL4 RTL5 BCAP31 S100G UTP14A RAB40A NUP62CL ARAF FUNDC2 IDS GLOD5 EMD FAM133A CLDN2 ARX AGTR2 GEMIN8 AKAP17A SPANXC PORCN GPM6B ZDHHC9 PUDP MXRA5 ARHGEF6 AMOT CTAG2 FGD1 FAM9C TMSB4X PAGE2 NKRF SYTL4 ZMYM3 TMEM187 VCF2 ARMCX4 XAGE1A MAGEC3 HFE EOLA1 SRPK3 PCSK1N NALF2 RAB41 RLIM OR4A5 PRKX SHROOM4 ENOX2 SLC10A3 DUSP9 PGAM4 LAMP2 NUDT10 NYX JADE3 BGN TNMD PAGE5 BCORL1 CT47A6 PABIR2 CSAG1 NXF3 ARR3 H4C6 NUDT11 TBC1D25 KIAA1210 SLC25A6 GAGE13 H3C1 FOXO4 MAOB IL1RAPL2 XAGE1B ABCB7 CENPVL1 CXorf58 NAP1L3 EBP KLHL4 GABRQ MAGEA11 STK26 MSN NHSL2 SAGE1 RNF113A UXT ASB12 FRMD7 USP11 GAGE12F TLR8 PTCHD1 AWAT2 RPL36A VCX BEX2 DKC1 DCAF12L1 SATL1 ZNF75D PPP4R3C ZMAT1 HSD17B10 PABPC1L2B GSPT2 KRABD4 LRCH2 FANCB APOO DOCK11 ARSL PRPS1 APLN FATE1 HDX DRP2 H2AB2 CLCN4 RTL8B GNL3L MAP3K15 GATA1 DIPK2B TSPAN7 CT47A4 CSAG3 MAGED4B SMS AMELX ABCD1 DAD1 ALG13 TCEAL8 CD99 GTPBP6 SSX5 SH3BGRL GAGE12H OPN1MW2 ZNF280C ZCCHC18 PFKFB1 ATP1B4 SMC1A H2BC9 AKAP14 CXorf66 CACNA1F PDK3 CXorf51A AFF2 BEND2 H4C9 MAGIX MBP CCNB3 NSDHL TAB3 EOLA2 LONRF3 MCTS1 DDX3X TRIM38 SPANXN4 SPIN2A FTSJ1 MAGEA4 CDK6 MAGEA6 OGT H2AC11 H2AB3 GAGE6 SSX4 PRAF2 GRPR MAGED2 ZNF711 ATRX GPRASP1 SLC9A7 CXorf38 F8A2 NRK UBE2NL CLIC2 UBQLN2 TSPAN6 MID2 SPACA5B RGN GUCY2F TBC1D8B FGF16 XG FHL1 SYP LDOC1 NHERF2 TFDP3 BMX EDA2R NTHL1 SERPINE1 ZNF157 PNMA5 TAF1 ASB9 HPRT1 H4C5 GPR82 ELK1 CITED1 RNF128 AKAP4 GDI1 FAM47A HCCS GPR174 MYCN COL4A5 RRP12 CBLL2 CT83 MORF4L2 SPANXN5 ADGRG4 ARHGEF9 GAGE12D ARSD F9 SLITRK4 NR0B1 ARMCX2 SPANXN3 WNK3 P2RY4 TLR7 PPEF1 NXF2 SPIN3 H2BC11 NONO GLRA2 RIBC1 SPANXB1 FAM3A DMRTC1 CD99L2 ATP6AP2 BCOR INTS6L XAGE3 PDHA1 MID1 MAGEC1 PRPS2 MAGT1 NAP1L2 IL13RA1 DMRTC1B RBMX SOX3 ZNF41 TMEM31 FTHL17 RAB9A EIF1AX BTNL3 ASB11 COX7B ZC4H2 FAM156A PWWP3B IDH3G PLXNB3 SPACA5 MOSPD2 MAGEA12 ACTRT1 MAGEB2 SCML1 TCEAL2 PGRMC1 GYG2 ARMCX1 DLC1 DLG3 BEX5 DGAT2L6 TGFBR2 EDA DUSP21 SHROOM2 HDAC6 THOC2 JAK1 GAGE2A HTR2C H2AC4 TCEAL7 DHRSX AR MED14 RBMXL3 GPRASP3 ACOT9 DCX H3C2 MAP7D3 OPHN1 MAGEE1 GAGE2D RRAGB RAB9B EGFL6 TMEM255A KLHL15 PABIR3 PAGE4 SH2D1A H2AB1 ACE2 STEEP1 DCAF12L2 GJB1 PLP2 LAGE3 ITGB1BP2 VBP1 SLC25A5 YY2 AWAT1 ATP11C ANOS1 RBM41 SATB1 CLCN5 FAM156B AVPR2 PHF6 ASMTL ARHGAP4 H4C7 MTCP1 F8 WDR44 RBM3 MED12 GAGE12C SNX12 PRRG1 MAGEA3 GAGE7 H1-2 WWC3 SSR4 BCLAF3 MAGEB3 RS1 IGSF1 P2RY10 UBL4A H2AC6 NDUFA1 MAGEA2 PCDH19 UBA1 SERTM2 TRMT2B RBM10 SCML2 PIM2 OTC TAF7L SLC6A14 RPL10 FAM50A VSIG4 MAGEB16 PSMD10 PLP1 POU3F4 FOXP3 NLGN4X SSX2B CT47A9 TCEAL3 NLGN3 FAM9A MBNL3 H2AC8 FMR1NB TCEAL6 ZDHHC15 CMC4 FUNDC1 CHIC1 BMP15 CD40LG CT45A3 COL4A6 TIMP1 TSC22D3 PPP1R2C ZNF185 CHST7 TEX28 MAGEA9 CRLF2 IL3RA CNKSR2 GAGE2C ARHGAP36 TFE3 GPKOW RENBP H3C8 UBE2A ESX1 MAGEB6 VCX2 PAGE3 MBTPS2 GAGE8 CCNQ SLC6A8 H2BW2 OCRL SPANXA2 GPR34 FOXR2 ZNF182 SLC38A5 CPXCR1 MSL3 L1CAM DIAPH2 PBDC1 NDP YIPF6 NDUFB11 CETN2 FAM47B ARL13A VCX3B SLC25A14 TMEM164 F8A3 MAGEB18 CTAG1A SLC7A3 KCNE5 PAGE2B MTM1 HS6ST2 NOX1 H1-6 C1GALT1C1 USP26 NAA10 USP27X FAM120C OR13H1 GDPD2 IL9R DCAF8L2 IQSEC2 CT45A1 SUPT20HL2 IKBKG DYNLT3 ATG4A CXorf65 ABHD4 POF1B ARMCX3 RP2 P2RY8 NEXMIF CT47A5 ZEB2 DCAF8L1 SPRY3 ZXDA CXorf49B UPRT PDZD11 CSAG2 GRIA3 RADX CAPN6 ZFX ELF4 GAGE12I TRAPPC2 HSFX2 RAB39B TRPC5 TMSB15A PHF8 TCEAL4 FAM47C MECP2 H1-3 MID1IP1 ARMCX5 MAGEA8 TEX11 SASH3 KDM6A
Column: 13039_2020_515_MOESM1_ESM.xlsx-ST1-Unnamed_4

Paper: PMC7664101
